Paper: PMC9022989
Gene lists read by software from the paper's tables and supplementary files (Rummagene). Names were converted to human gene symbols, whatever the organism studied; row order is not kept.

Column: BCJ-479-719.nxml--Sex_animal_ID
Caption: remaining KPC mice either developed lymphoma (18%) or sarcomatoid carcinoma of the pancreas (9%) (**Table 1**)  Clinical spectrum of disease in LSL-KrasG12D/+; LSL-Trp53R172H/+; Pdx-1-Cre (KPC) miceDiaphragmF2F3F4F6F7F10M4M9M3
Genes (6): ATP5PF, EIF3K, F10, F2, F3, F7
